Paper: PMC3712645
Source: Rummagene, which extracts columns of genes from supplementary tables. Genes are given as human symbols even where the study used another organism, and not in the table's order.

Column: v1.xml-Table_1-Gene_Name
Genes (9): OPRD1, CHRM3, CHRM2, OPN1SW, S1PR1, DRD3, CXCR4, RHO, OPRL1
